Paper: PMC11335940
Source: Rummagene, which extracts columns of genes from supplementary tables. Genes are given as human symbols even where the study used another organism, and not in the table's order.

Column: 41408_2024_Article_1121.nxml-Table_1-Associated_genes
Genes (26): SRSF2 RNF186 HINT3 SEC14L1 HPD ZNF761 ULK4 MSI2 NCOA7 SV2C ZBP1 MYADM TRMT11 TMCO2 CACNG8 SETD1B RBPJ CACNG7 OTUD3 PRKCG ZNF813 MICAL3 ZNF765 SMOX NXN BID
